Paper: PMC9293992 (part 2 of 2)
Gene lists read by software from the paper's tables and supplementary files (Rummagene). Names were converted to human gene symbols, whatever the organism studied; row order is not kept.

Column: 41467_2022_31719_MOESM5_ESM.xlsx-DEPs-Symbol
Caption: SCCs, 5130 proteins were commonly expressed in all 17 SCCs (Pro 3, Supplementary Fig. **2**)  Supplementary Data 2
Genes (809): A2ML1, AAGAB, AAMP, AATF, ABI2, ABI3, ACAA1, ACAT1, ACOT2, ACTB, ACTG1, ACTN1, ACTN4, ADA2, ADGB, ADH1B, ADH7, AGO3, AGR2, AHDC1, AHSG, AIMP2, AJUBA, ALDH2, ALDOC, AMBP, AMFR, AMPD3, ANAPC5, ANK2, ANLN, ANO9, ANXA11, ANXA2, ANXA3, ANXA5, AOC2, AOC3, AP5Z1, APMAP, APOH, AQP1, ARAP3, ARF1, ARF3, ARF4, ARIH2, ARL6IP5, ARNT, ARPC4, ARSB, ARSL, ASAP1, ASAP2, ASCC1, ASF1A, ASPH, ASPN, ATF7IP, ATG9A, ATN1, ATP5ME, ATP5MG, ATP5PO, ATXN3, BAG4, BAK1, BCAP31, BCAT1, BCL9L, BDH2, BECN1, BET1L, BICD1, BICD2, BIN3, BPTF, BRAP, BRD2, BRD3, BRD8, BRPF3, BTAF1, C12orf57, C1QBP, C1R, C2CD2, C4BPA, C5orf15, C6orf58, CALD1, CALR, CARD6, CARM1, CASP2, CASP4, CAV3, CBX4, CCDC88A, CCN6, CCNB1, CCNK, CCNL1, CCNT1, CCNT2, CD109, CD248, CD2AP, CD33, CD47, CD59, CD81, CDC23, CDC42BPG, CDC42EP4, CDK12, CDK18, CDK3, CDK6, CEBPZ, CFB, CFHR1, CFHR2, CFHR3, CFLAR, CGAS, CHAF1A, CHD1, CHD2, CHUK, CIAO3, CKS1B, CKS2, CLCA2, CLCN7, CLDN1, CLIC5, CLSTN1, CMBL, CMYA5, CNBP, CNN3, CNNM4, CNTN1, CNTN2, COMT, COPZ2, CORO6, COTL1, COX15, COX17, COX5B, CPSF4, CPXM1, CRIP1, CRIP2, CRTC2, CRTC3, CSRP1, CTSG, CTU2, CXXC1, CYB5B, CYBC1, CYP21A2, DAXX, DCAF1, DCN, DCP1A, DCTN6, DCXR, DDAH2, DDB2, DDHD2, DDOST, DDR1, DDTL, DDX1, DDX10, DDX25, DDX55, DEFA1, DERPC, DGCR8, DHCR7, DHX32, DHX57, DHX58, DIP2B, DLG2, DMXL1, DNMBP, DOHH, DOK1, DOK2, DPH2, DPM3, DSC1, DSC3, DSG1, DSG3, DVL2, DYM, EBP, ECH1, ECSIT, EDC3, EDEM3, EEF1A1, EFEMP1, EFNB1, EHMT1, EHMT2, EIF1, EIF1B, EIF3C, ELN, ENPP7, EPCAM, EPHB3, EPHB4, EPN2, ERBB4, ERCC1, ERCC2, ERCC4, ERN1, ERP29, ERP44, ERVMER34-1, ESRP2, ESS2, ETFB, ETHE1, EXOC6, EXPH5, EYA3, FABP5, FAIM, FAT2, FBLN5, FBN1, FBXO6, FDX1, FDX2, FEZ2, FGD2, FHL1, FHL2, FHL3, FIS1, FN1, FNTB, FOSL2, FOXO3, FRK, FRMD6, FRMD8, FSIP2, FZD2, FZD7, GALC, GAN, GBP4, GBP6, GCFC2, GDAP1, GFAP, GFPT1, GINS3, GLCE, GLE1, GLMN, GMFB, GMPPB, GNAI2, GNAS, GNB1, GON7, GPAT4, GPC1, GPKOW, GPN1, GPRC5A, GPRIN3, GPT, GPX1, GPX3, GRIK4, GRIN1, GSDME, GSTK1, GSTM1, GSTO1, H1-0, H1-10, H2AZ1, H2AZ2, HACD3, HACL1, HADHB, HAUS1, HAUS5, HAX1, HBB, HBD, HDAC7, HDDC2, HDGF, HELZ, HERC1, HEXB, HINT1, HM13, HMCES, HMGA1, HMGB1, HMGN5, HNMT, HNRNPC, HNRNPD, HPCA, HPF1, HPS6, HSDL1, IDS, IFIH1, IGFBP2, IGLL5, IGSF3, IKBKG, INTS12, INTS5, INTS7, INTS8, IPO13, IPO8, IRAK4, IRF5, IRF6, ITGAL, ITGAM, ITIH1, JMJD6, JMJD7, KCTD5, KDM3A, KHNYN, KIF11, KIF1B, KIFBP, KLC3, KLK10, KMT2A, KMT2D, KNG1, KRT36, KRT37, KRT7, KRT8, KRT86, KTI12, KYNU, LAGE3, LAIR1, LAMB2, LAMP1, LCK, LCN2, LDHA, LDHC, LDLR, LDLRAP1, LIX1L, LMAN1, LMBRD1, LMNA, LPIN3, LRCH3, LRWD1, LSM3, LTV1, LUM, LXN, MAGOHB, MAL2, MALT1, MAU2, MBD1, MBNL2, MBOAT7, MBP, MED14, MED15, MED21, MED22, MED24, MED30, MED31, MED4, MEF2D, MFN1, MGA, MGME1, MGST1, MGST3, MICU3, MIF, MLEC, MLF2, MLST8, MMAA, MMP1, MMP11, MMP12, MMP14, MOB2, MOB4, MON1B, MORC2, MPV17, MRS2, MRTFB, MT-CO2, MT-CO3, MTA1, MTA3, MTCL1, MTFP1, MTMR2, MTMR6, MUC1, MUC2, MUC4, MYADM, MYH10, MYH11, MYH9, MYL6, MYL9, MYO19, MYO1C, MYO1D, MYO7B, MZT2A, N4BP1, NAA20, NAA40, NAB1, NAB2, NAIP, NAV1, NAV2, NBR1, NCF1, NCOA7, NCOR1, NCS1, NDEL1, NDUFAF1, NEDD1, NEDD4, NEMF, NFIB, NFKBIE, NFX1, NGDN, NGLY1, NHP2, NHSL1, NKRF, NLRP2, NNMT, NOA1, NOB1, NOL11, NOM1, NOP16, NOSIP, NPC2, NPR2, NR3C1, NRBF2, NRDE2, NSUN4, NTAN1, NUBP1, NUDT3, NUP42, NVL, NXN, NXT1, OASL, ORC5, ORM1, OTUB1, OXSM, P4HB, PABPC1, PABPN1, PADI3, PALD1, PARK7, PARVA, PARVG, PATJ, PATL1, PCBP1, PCBP2, PCDH7, PCID2, PCIF1, PCLAF, PCNT, PDIA4, PDIA6, PDPK1, PDRG1, PEAK1, PEBP1, PEX3, PGAM2, PGK1, PGS1, PHAX, PHB1, PHC2, PHF10, PHF8, PIGU, PIMREG, PIR, PKP1, PLD1, PLD3, PLVAP, PMF1, PODXL, POLR1E, POLR2L, POLR3C, POLR3F, PON2, POSTN, POTEI, PPIA, PPIB, PPIC, PPP1CB, PPP1R12B, PPP2R1A, PPWD1, PRAF2, PRDX1, PRDX2, PRDX5, PRDX6, PRELP, PROM2, PROS1, PRPS1, PRRX1, PRTN3, PSMA8, PSMD7, PSME2, PSME4, PSMG3, PSMG4, PTPRM, PTTG1, PTX3, PUS7, PYGM, RAB2A, RAB38, RAB3A, RAB4B, RAB7A, RAC1, RAC2, RACK1, RAD9A, RAN, RAP1B, RBCK1, RBM26, RBM3, RBM33, RBM34, RBM45, RBM46, RBM7, RBP1, RBPJL, RBX1, RCC1, RCOR3, REEP5, REL, RELB, RFC1, RFC2, RFC3, RFC5, RFX5, RGL2, RGS14, RHOA, RIC8B, RIN1, RINT1, RIOK1, RIOX1, RIOX2, RIPK2, RMI2, RNF25, RNF5, RNPS1, RPA2, RPAP1, RPL14, RPN1, RPN2, RPP30, RRAS2, RRP1, RRP36, RRP7A, RSBN1, RSRC2, RTN1, RTN4, RUNX1, RUNX3, S100A6, SCAF8, SCN2A, SDHA, SELENOO, SELENOS, SELENOT, SENP3, SENP8, SERPINA1, SERPINA10, SERPINB2, SERPINE1, SET, SETX, SHPK, SIK3, SKAP1, SKAP2, SKP1, SLC26A3, SMAD3, SMG9, SNRPA, SNRPD2, SNRPD3, SNX15, SNX3, SOS1, SP1, SP110, SPAG1, SPAG7, SPART, SPCS1, SPTBN1, SQOR, SRPK2, SRSF1, SRSF3, SRSF8, SRXN1, SSBP1, SSNA1, STAT4, STK26, STON2, STT3A, STT3B, STX10, STX7, SULF2, SULT1A1, SUMF1, SUPT20H, SURF4, SYF2, SYPL1, SZT2, TAB2, TACC2, TACC3, TAF10, TAF15, TAF6, TAF7, TAF8, TANC1, TARBP2, TASOR, TDRD3, TDRD7, TES, TFB1M, TGFB1, TGM1, TGM2, TGM4, THADA, THAP4, THOC5, THRB, TIMP1, TKT, TLE3, TLR2, TMED4, TMED9, TMEM259, TMOD2, TNIP1, TNPO1, TONSL, TOP1, TPBG, TPD52L1, TPM1, TPM3, TPP1, TRAF2, TRAF3IP3, TRAF6, TRIM28, TRMT1, TRMT5, TRMT61A, TRPV2, TSC2, TSEN34, TSSC4, TSTD1, TTC27, TUBGCP4, TUFT1, TUSC1, TUT7, TXNIP, TYK2, TYRP1, U2AF2, UBAC1, UBAP1, UBE2H, UBE2I, UBE2N, UBE2S, UBL7, UBR2, UBR7, UCK2, UFM1, URGCP, USF2, UTP18, UTP23, UTP25, UTP4, VAMP4, VASN, VCAN, VDAC2, VPS29, VPS53, VPS72, VRK2, VSIR, VWA8, WAC, WDFY4, WDR1, WDR33, WDR4, WDR55, WDR70, WDR81, WEE1, WIPF2, WIPI2, WIZ, WNK2, WWC3, XPNPEP1, XPO6, XRCC4, XTBD1, XYLB, YIF1B, YJU2, YRDC, ZAP70, ZC3HC1, ZGPAT, ZNRD2

Column: 41467_2022_31719_MOESM5_ESM.xlsx-Prognostic_analysis-Genes
Caption: SCCs, 5130 proteins were commonly expressed in all 17 SCCs (Pro 3, Supplementary Fig. **2**)  Supplementary Data 2
Genes (209): ACAA2, AJUBA, ALDH6A1, ALDOC, AMBP, AMFR, ANAPC5, ANXA11, ANXA2, ANXA5, APCS, APOBEC3F, APOH, ARIH2, ASCC1, ASPN, ATP1B1, ATP5F1A, ATP5F1B, ATP5F1C, ATP5ME, ATP5MG, ATP5PO, ATP6V1G1, BAK1, BCL9L, BDH2, BGN, BRAP, C1QBP, C1R, C3, C4A, C4BPA, CALR, CARM1, CD59, CD81, CDH3, CFB, CFH, CFHR1, CFHR2, CGAS, CLEC3B, CLU, COL1A1, COL1A2, COL3A1, COL4A1, COL4A2, COL5A1, COL6A1, COL6A2, COL6A3, COX4I1, COX5B, COX6B1, CS, CTSB, CTSS, CTSZ, CYB5R3, DCN, DEFA1, DEFA3, DGCR8, DPT, DSC1, DSC3, DSG1, ECH1, ECHS1, EFEMP1, EIF2AK4, ENO1, ERCC1, ERCC4, ETFB, EYA3, F2, FBLN5, FBN1, FBP1, FBXO6, FGB, FGG, FN1, GAPDH, GOT2, GTF2H1, GTF2H3, HADHB, HDGF, HPX, HSP90B1, HSPG2, IGLL5, IMMT, IRF5, ITIH1, IVL, KNG1, KRT13, KRT14, KRT16, KRT3, KRT36, KRT37, KRT5, KRT76, LCN2, LDHA, LGALS1, LGALS3, LMAN1, LUM, MDH2, MED21, MED30, MED31, MGST3, MLXIPL, MUC2, NDUFAB1, NDUFB5, NDUFS2, NDUFS8, NEDD4, NFX1, NOSIP, ORM1, PDHA1, PGAM2, PGK1, PHB1, PKM, PKP1, PLA2G2A, PLG, PPP1R11, REL, RNF25, RPL10, RPL11, RPL12, RPL13A, RPL14, RPL15, RPL18A, RPL19, RPL22, RPL23A, RPL24, RPL27A, RPL29, RPL30, RPL32, RPL35, RPL36, RPL36A, RPL4, RPL6, RPL7A, RPL9, RPLP0, RPLP2, RPS10, RPS15A, RPS18, RPS25, RPS27A, RPS3A, RPS4X, RPS5, RPS6, RPS8, RPS9, RPSA, RUNX1, RUNX3, S100A10, S100A4, S100A6, SDHA, SERPINA1, SERPINB6, SERPINE1, SH3RF1, SHARPIN, SLC25A1, SLC25A3, SLC25A5, SP1, SUPT3H, TAF8, TARBP2, TGM1, TGM2, TGM4, THBS1, TP63, TPI1, TSC2, UBR7, UQCRFS1, VCAN, ZNF385A, ZNF598

Column: 41467_2022_31719_MOESM6_ESM.xlsx-DEPs-Symbol
Caption: SCCs, indicating a significant proteomic difference during the development and progression of SCCs (Fig. **3**)  Supplementary Data 3
Genes (519): AAMDC, ABCD2, ABI3, ACAA1, ACE, ACSS3, ACTN2, ACY1, ADAM8, ADAP2, ADH7, AEBP1, AFF4, AGAP3, AGR3, AHDC1, AHSG, AHSP, AJUBA, ALDOC, ALG11, ANXA13, AOC3, APBA3, APOBEC3H, APOC3, ARAP3, ARF5, ARID2, ARL15, ARL3, ARMC9, ARPC3, ARRB1, ARRB2, ASF1B, ASPN, ATAD2, ATG2A, ATG4B, AURKB, BAK1, BAZ2A, BCL10, BCL2, BCL7C, BDH1, BNC1, BRD3, BSCL2, BSPRY, BST1, C1orf116, CALM1, CALM2, CALM3, CAPS2, CASS4, CBR1, CCDC8, CCZ1B, CD99, CDC42, CDC42BPA, CDCA2, CDCP1, CDH11, CDK18, CDT1, CDYL, CENPV, CENPX, CEP97, CERS2, CHCHD4, CHDH, CHMP6, CIAO2B, CLCA2, CLCN3, CLP1, CLYBL, CMBL, CMIP, CMYA5, CNNM4, CNTN2, COA3, COIL, COMT, COPS7B, COPS8, COQ3, COQ8A, CPNE8, CRACD, CSTF2, CWF19L1, CYB5A, CYGB, CZIB, DCLK1, DCLK3, DCP1B, DDA1, DERL3, DHRS1, DHX32, DMKN, DMXL2, DNAAF10, DOCK5, DOLK, DPEP1, DPH2, DSC1, DSC3, DSG1, EHD3, EI24, EIF3F, EIF3G, ELL, ELP2, ENO4, ENPP1, ENPP2, ENPP4, ERCC2, ERCC5, ESAM, ETHE1, EVI2B, FABP5, FADD, FAM3A, FAM3C, FAT4, FBN1, FBXO2, FBXO22, FBXO6, FCGBP, FCSK, FHIT, FKBP7, FNBP1, FNDC1, FOLH1, FOXK2, FOXO1, FREM2, FRG1, FRS2, FZD1, GALK2, GAN, GAR1, GBP7, GCC1, GCFC2, GFPT2, GGT5, GGT7, GINS3, GINS4, GLTP, GMEB2, GMPPB, GNA15, GNAI1, GNAI2, GNPTG, GOLT1B, GOPC, GPC6, GPNMB, GPX8, GRAP2, GRB10, GREM1, GRHL1, GRHL2, GRIN1, GRWD1, GSDMC, GSDMD, GSTM1, GSTM4, GSTT2, GUF1, HAT1, HBB, HBD, HDAC3, HDHD2, HERC4, HERC5, HERC6, HEY2, HLA-DRB3, HLA-F, HOOK3, HPS5, HPSE, HSDL1, HTRA3, HVCN1, IDUA, IFT25, IGFBP6, IMP4, INIP, INTS9, IPO13, IRAG1, IRAG2, IRF9, ISG15, ITPK1, ITPKC, IWS1, JCAD, KANK4, KCNN4, KDM2A, KDM5B, KIF23, KLF16, KLK10, KMT2A, KMT2E, KNTC1, KPTN, KRT34, KRT36, KRT7, KRT8, LAGE3, LDLR, LIMK2, LMBRD1, LMTK2, LOXL1, LPIN3, LRCH3, LSM5, LSM8, LTBP3, LYST, MAEA, MANF, MCM5, MCUR1, MDC1, MDN1, MED11, MED20, MED28, MFAP5, MFSD6, MGMT, MGST3, MICU2, MKLN1, MLH3, MMP13, MMP14, MOB4, MPZL1, MRM3, MROH1, MRS2, MTA3, MTMR9, MTRR, MTSS1, MUC16, MYH13, MYO15A, MYO9A, MZB1, NAA80, NAV2, NCBP2, NCLN, NCOA3, NCOA5, NEO1, NFIA, NFIC, NFYC, NGLY1, NHSL2, NINL, NLRX1, NME2, NMT1, NNMT, NOL10, NOP2, NPTN, NRK, NSDHL, NSL1, NSMCE4A, NSUN4, NUCKS1, NUDT4, NUDT7, NUP88, NUSAP1, OAS1, OTOGL, OVCA2, OXLD1, P3H3, PACS2, PALD1, PARP12, PBX1, PCBP1, PDE6D, PDGFA, PDPK1, PDZD8, PEX13, PGP, PHF14, PHPT1, PHRF1, PICK1, PIGG, PIGK, PIGX, PINX1, PISD, PKD2, PKP1, PLA2R1, PLEK2, PLIN1, PLIN4, PNKD, POLR1G, POSTN, POTEF, PPCS, PPP1CB, PPP4C, PPTC7, PRC1, PROM2, PRPS2, PRSS8, PSD4, PSMG3, PSMG4, PTGDS, PTGIS, PTPRK, PTPRS, PUDP, PURA, PXK, QKI, RAB15, RAB24, RAB34, RAC1, RAMAC, RASA3, RASAL2, RASEF, RBBP7, RBFA, RBL2, RBM27, RBM34, RBM38, RBM45, RBM5, RBM7, RBMS1, RCCD1, RDH14, REEP4, RGL2, RGS12, RGS14, RLF, RMND1, ROBO1, RPP30, RREB1, RTF1, RTN4, RUNX2, RUNX3, S100B, S1PR2, SAA4, SCEL, SCOC, SDC1, SDE2, SDK2, SECISBP2L, SELENOH, SENP8, SETD7, SFRP2, SFXN2, SFXN4, SIT1, SLC24A5, SMAD3, SMG6, SMIM1, SNF8, SNRPD1, SNX7, SOX6, SPC24, SPON1, SPRR3, SPRY3, SRP14, SRSF2, SRSF4, ST6GAL1, STAG3, STAT4, STAU2, STMN1, STON2, STX4, STX7, SULF1, SULT2B1, SURF1, SYAP1, SYNJ2, SZT2, TAB3, TAF15, TAF4, TAF8, TBCA, TBCB, TBCC, TBL1X, TCAF2, TCF12, TCF25, TCHH, TENT2, TFB1M, TGM3, THBS3, THSD4, THTPA, TMC4, TMCO4, TMED3, TMED4, TMED7, TNK1, TNS2, TP73, TPM1, TPM2, TPPP, TRAF3, TRAF4, TRPM2, TRPT1, TSR2, TUBGCP4, TUBGCP6, TUSC2, TUT7, TXLNG, UACA, UBAP1, UBE3B, UBR2, UBXN6, UEVLD, UFC1, UFM1, UNC5D, UNG, UQCRQ, UTP20, UTP23, UXS1, VAMP2, VCAM1, VILL, VPS72, VTA1, WDFY4, WDR19, WDR4, WDR70, WDR82, WDR83, WDTC1, WEE1, WRAP53, XDH, XTBD1, XYLB, YAP1, ZAP70, ZER1, ZFPL1, ZMYM3
